Source: Rummagene, which extracts columns of genes from supplementary tables. Genes are given as human symbols even where the study used another organism, and not in the table's order.

Genes (81): ACSL5 ATXN2 ATXN3 B4GALNT1 BTBD1 C9orf72 CLCN3 CNOT9 COG3 CYP27A1 DEGS1 DLGAP4 DOCK3 DTX3 DYNLL2 EPDR1 ERGIC1 FBXL16 FBXO28 FBXW8 FGFRL1 FLG FNBP1 FYN G2E3 GALNT3 GGNBP2 GPX3 GSK3B HRNR IFNK KCNQ3 KIAA0513 KICS2 KIF5A MEF2C MESD MLEC MOB3B MR1 MRPL38 MYO19 NR1I3 OSTN PCSK1 PGS1 PIGW PLA2G2F PLCD4 POU3F3 PPL RAPGEF5 REDIC1 RNF114 SCFD1 SERPINB6 SH3BP2 SLC2A13 SLC9A8 SORCS1 SPATA2 STK36 TBK1 TLNRD1 TMC5 TNIP1 TRIP11 TTLL4 UBAP2 UBE2R2 USP37 USP42 VIL1 WDR24 WDR90 ZDHHC6 ZFYVE28 ZNF142 ZNF184 ZNHIT3 ZSWIM8
Column: 42003_2020_1251_MOESM7_ESM.xlsx-Supplementary_Table_3-Unnamed_9
Caption: We performed gene-based association analysis in the largest meta-analysis set, with 23,213 cases and 71,**5**  Supplementary Data 5

Genes (13): ACSL5 ATXN3 B4GALNT1 C9orf72 ERGIC1 FNBP1 G2E3 IFNK MOB3B RAPGEF5 SCFD1 TNIP1 ZDHHC6
Column: 42003_2020_Article_1251.nxml--Ensembl_Gene_ID; 42003_2020_Article_1251.nxml--SYMBOL
Caption: We performed gene-based association analysis in the largest meta-analysis set, with **2**  Summary of significant genes in the multi-ethnic meta-analysis of gene-based association analysis among Japanese (JaCALS), European, and Chinese cohortsTNIP1ERGIC1RAPGEF5MOB3BIFNKC9orf72FNBP1ACSL5ZDHHC6B4GALNT1G2E3SCFD1ATXN3

Paper: PMC7511394
